Paper: PMC10045051
Source: Rummagene, which extracts columns of genes from supplementary tables. Genes are given as human symbols even where the study used another organism, and not in the table's order.

Column: 12920_2023_1492_MOESM3_ESM.xlsx-ATLL_acute-blue
Caption: the ACs dataset were investigated. The modules with medianRank ≥ 8 and Zsummary < **2**  Supplementary Material 3
Genes (88): CREB3L1, EXD3, CERK, NECAP1, NPTXR, SEZ6, ZIC5, SOX7, ANGPTL2, NHERF2, ARPP19, INSM1, HHIPL1, ZNF444, IPO13, ASB4, FCN3, LITAF, APOA4, GRM4, LCN1, ISLR, ROBO4, WNT5A, RNASEH1, GPR17, TCF23, ATP8B3, TP53TG3, TSPAN12, SIGLEC6, ALPI, KRT18, HOXB13, EMID1, KRT8, FEV, CNTNAP2, UGT2A1, ADAM33, SMAD6, ATP2A1, SYMPK, GRB7, ZNF205, PCGF1, CACNG6, RIPK4, TUFT1, ACTL9, RPL7L1, NSUN4, FAM131B, NOS1, GDF5, SMARCA1, RLN3, SFXN5, FAS, MIER2, CYP3A43, TMUB2, TAGAP, NPBWR2, ASPHD1, CNKSR2, NOVA1, GABRE, NXF3, NOVA2, TNFRSF13C, SCRT1, MPPED1, GAL3ST4, VGLL2, TRIM46, OR8H1, LCE1D, ACSM2B, GPR37L1, GCGR, ASB16, CHRM1, NPY5R, PDCL3, KRTAP11-1, SUZ12, SFTPB

Column: 12920_2023_1492_MOESM3_ESM.xlsx-ATLL_acute-coral
Caption: the ACs dataset were investigated. The modules with medianRank ≥ 8 and Zsummary < **2**  Supplementary Material 3
Genes (427): PTGES3, SLN, KRT6A, TAF1C, PIM3, HOXD8, COX7B2, MEP1B, BBS5, LSAMP, TMC6, SMNDC1, CEBPA, SACK1B, RPRML, DDB2, G6PC3, KCNA4, PRPF6, MSTO1, SLC44A3, TTYH1, ZC3H12A, ACTR1A, ESX1, DDRGK1, NLRP10, CINP, SPEG, ILDR1, MPV17L, PMPCA, OTUD5, FILIP1, PRB2, RNF10, ALDH1A3, MS4A2, TICAM1, NDUFA9, KRTAP3-2, RERG, SCG3, ETV5, BTBD8, HEPACAM, CYP26B1, CASR, UTP6, FTCD, SAMD11, KMO, PKP1, GATM, MUC19, PLK3, TAS2R13, DPPA5, OR2C3, INO80B, METTL8, FAM184B, ZNF772, WIPI2, SOX14, CBLN4, USP7, TMC8, EIF4A1, DDX54, PHB2, SCYL1, CCDC38, OR1A2, PRICKLE2, WNT3A, MAP7D1, RBM10, IL1RAPL2, MS4A5, NUDT21, R3HDML, MTMR14, LASP1, OR2F1, UIMC1, LGALS13, TAF6, ATP6V0A4, TM9SF2, AKR1B10, ZNF718, FBRSL1, EFHD1, SH2D5, SLCO1B1, C8G, MTF1, NEU3, SLC30A8, ADAM23, DYNC1H1, PLEKHM1, HPS1, LRRC4B, PGLYRP3, SOD3, EGFL6, NBPF15, TGFB1I1, OBP2A, AKIRIN2, PLIN1, GPR82, KDM4D, ZKSCAN1, APCS, NUBPL, BAX, MYO1B, PTP4A2, ADISSP, INO80, AKAP14, CNN3, ADCY6, UBXN6, GUSB, RALGDS, MVD, SYTL5, MTPN, KRT6C, GABRQ, HTATSF1, DES, SP8, COL22A1, TEKT3, DCAF5, STK32B, AMPD1, LRPAP1, PMPCB, FBRS, NISCH, MYO1H, DCD, HLA-B, SLC2A10, TAS2R40, HINT3, KCNJ9, CDX1, G6PD, RAB6A, NXT1, WT1, ATP6V1C1, POSTN, COG6, CHPF2, TERF2IP, XRCC2, CEACAM5, DNAJB12, SPAG11B, CCNI, MC2R, PARP6, ZDHHC20, DMAP1, ADAM8, TFAP4, NUDC, ARL8A, CDKN2D, TMEM219, SLC75A1, SPMIP3, E2F4, LAS1L, CEL, VWA3A, AUP1, CSNK1A1, C22orf39, TOP1MT, ZNF354C, UBOX5, RRAGA, AMBP, ZFP36L2, GDAP1L1, PLEKHH2, C1orf105, EN2, NCSTN, TTR, MRPS18B, HABP2, PRPF38B, CSNK2A2, ARF1, C6, HOXC5, KCNAB2, TAC1, SEMG1, C1orf94, DTNA, GTF2H3, COL25A1, TSGA13, ZPBP, PEX16, CATSPERG, HSPA12B, GRM3, APOB, ZNF610, MYH7, TAS2R1, GABRB1, TMEM18, HNRNPM, FREM1, NPNT, PRPF31, UGDH, SPRR2D, BDKRB2, CHCHD2, RANBP3L, TACC2, KRTAP4-3, TSPYL6, SNTG1, CAMLG, DBH, NCOA1, GAPDHS, CCL16, CGGBP1, RIMS1, SYT7, DTHD1, KRTAP1-5, PCDHGC3, AMOTL1, ZNF33B, KLC3, TBX6, MAPRE3, ITGBL1, FMO3, ADI1, AMBRA1, SSR2, TLR10, SLC2A1, CHD4, ZNF598, ANKK1, S100G, CD2, EIF3J, CXCL14, SH3GLB1, ZNF24, MS4A12, S100A5, ZP2, MLLT1, PAX2, LRRC17, CADPS2, PARG, SERBP1, SYCP2L, EFTUD2, GRM8, SLC25A28, IVNS1ABP, ISY1, GLRA2, TFG, MARK2, RAI2, PLOD3, MC3R, YWHAQ, OSR1, SETD2, IKBKG, ARL2BP, SERPINB3, SIRT7, JRK, GPR87, PKDREJ, LIPF, KIF26B, ARPC1A, MEGF11, HOXA13, RELN, GATA4, ARMCX6, SPATA22, RNF220, DPPA3, IL25, GJA9, SLC16A1, WDR49, LALBA, ARL6IP1, BLTP2, MOSPD3, OR4K1, TMEM196, MOSPD2, RABGGTB, C3orf22, TMEM170A, PDZD7, ENTPD8, EIF4G2, ANKMY1, KRT75, PTCD1, DRD1, OR1A1, GOLGB1, LGALS14, CXCL6, CHAT, CST11, SERPINA6, RIC8A, CDH10, EPHA5, SAP18, NRG3, ZNF660, ORAI1, ALPK1, LAMB1, PLN, GPR176, LACRT, SLTM, FRK, UBAC1, TYK2, FOLH1, PRM2, C11orf52, EBF3, EGFR, HDX, UHMK1, ZSCAN2, SKIC2, SLC18A1, RPL27A, CNTD1, VSTM2L, CIMIP5, TP53TG5, ZBTB7A, ADAM30, TMEM201, LEUTX, RARB, PRKD2, KCNJ11, ADH4, MED10, GAR1, CCDC137, FKTN, SLC22A8, CXorf58, DDX28, XKR5, FOXF2, PIN4, LY6G5C, CIZ1, HSF1, POMGNT1, ACTG1, TTLL4, RANBP9, STX1B, TAS2R16, TMEM174, CHKB, GSK3A, DOCK2, SNCG, ELAC2, SST, PXT1, RNH1, RGS22, NHLH1, FAM53B, KAT5, CCL1, AJAP1, FPR3, CYB5R3, ABL1, MCL1, ADCY10, NEBL, CHMP4B, UTS2R, RHOA, NPEPPS, CYB5D1, SYNGR2, SNX12, SPINK5

Column: 12920_2023_1492_MOESM3_ESM.xlsx-ATLL_chronic-darkorange
Caption: the ACs dataset were investigated. The modules with medianRank ≥ 8 and Zsummary < **2**  Supplementary Material 3
Genes (70): FN1, ZNF280B, STARD13, GABRB2, MARK1, TTC38, GATA2, MS4A14, FAM107A, SGIP1, GRB14, GPR75, ABCA10, ZSWIM1, KNG1, TMEM31, BEND3, SLC22A11, FOXRED2, GSTA5, FGD2, CMKLR1, SHROOM1, SDS, GARIN4, TMEM106A, HOXD9, WFDC8, HSPB8, CAPN8, PEX5L, TPD52L2, PTPN22, INHBE, PCDHGC4, MUC17, SFRP2, ANKFN1, RAB42, ZNF230, HPGD, CDC25A, HAND1, PBX1, NCAM1, POLN, OR1L3, NMNAT1, LYSMD1, DCAF12L1, KRT9, TEKTL1, SLC22A2, PLXNA4, KLHL23, STARD4, PTPRK, ALK, ADAM10, CYB5R2, TINAG, GZF1, PFAS, PADI3, ERCC4, OR3A3, LIG4, FLNC, PLK1, FXYD6

Column: 12920_2023_1492_MOESM3_ESM.xlsx-ATLL_chronic-navajowhite
Caption: the ACs dataset were investigated. The modules with medianRank ≥ 8 and Zsummary < **2**  Supplementary Material 3
Genes (377): SPAG1, SPAM1, GINS4, CKMT2, CLDN2, MYH15, OPHN1, TMCO5A, GABRR1, LCA5, NUMBL, TSGA10IP, AGXT, SMCR8, CWH43, MBTPS2, KCTD14, TPD52L3, ART3, IL1RAPL1, LMX1B, CYP19A1, AGBL1, TMPRSS6, MAGEB6, ACOT11, CNTFR, SH3GL2, EPHB2, SRPX, OR51D1, C10orf53, GRM7, FAM180A, PPP1R12B, PRRX2, VMAC, APOBEC2, CDH8, PTPN14, RAB28, LCN6, IDO1, SPESP1, SSTR1, CYP2A13, OR51A7, PDE6C, ENPEP, ETNK1, UBN2, FNDC7, HESX1, HFM1, TFR2, TMEM54, NOTCH3, MEPE, PHF8, PTGFR, RNF186, EXOC5, GTF2A1, ZNF620, VSTM2A, GJC1, ADAMTS20, C22orf31, NKX6-1, A4GNT, HECTD2, CNTN5, MAGIX, AGT, IQCF5, NPHS2, DMRTB1, IL31, CRX, IBSP, NOL10, PCSK1, SLC25A21, SPAG17, GTSF1L, ELN, DSPP, PPP1R3C, NGF, LIN54, OTOS, ABHD12B, CST9, UCP1, SPHKAP, ZNF486, AMELX, ZNF605, DDX5, CIMAP1C, NUP210L, DIAPH1, AFF2, LAMC2, KRTAP4-2, ANKRD1, EYS, NLGN4X, USH2A, PABPC5, CHL1, IPO11, BCL2L15, MIER3, SLC9A3, COLEC10, RARRES1, PTPN5, GUCY2C, GRXCR1, GCG, NLRP5, TEAD4, HAPLN1, GCK, F9, C4orf46, TGM4, POM121L12, IVD, ZFP3, SPATA18, ZNF441, CADM4, SLC6A17, CAPZA3, ZFP30, ADAM21, CTU1, TRIM60, SPATA4, TSPAN11, CERCAM, KRTAP4-7, ACTL7B, TRIM49, USP26, CALB2, TMEM17, LYZL4, CA7, BOLL, TPSAB1, OR10J1, KLF15, CLDN17, LRRC27, KRTAP13-1, ELSPBP1, POU1F1, WIF1, IL22, CLGN, KERA, FGG, ARHGAP29, OXGR1, DRC11, DNTT, PDIA2, SLC10A4, CAGE1, TEX15, TREX2, GDF7, NMBR, GLOD4, MCHR2, GNGT1, FSD2, DACH1, GRIN2A, GOLT1A, PSD2, COTL1, SLC18A3, ALOX15B, CNBD1, SLCO6A1, C10orf67, ZNF169, MORN1, TEDDM1, ACVRL1, SPINK4, EPS15L1, IFNA8, MAGEA6, NTSR2, TEAD2, SLC18A2, JPH2, PFKFB2, LRCH1, CA14, MTUS1, TOMM34, CFHR4, GALP, NOX5, CLDN1, FGF19, UCN3, FNDC1, JPH3, TEX13A, PACRG, PRKG1, CCDC87, RNF39, TMEM47, OTOR, OMD, ACER1, HOXC13, CRYAA, OR7A10, SEMA3C, APOC3, TMC3, SHANK2, TAS2R60, ZP4, POU3F1, EYA4, CNTN6, SH3GL3, UNC80, BNC1, ZNF423, TAS2R43, TAS2R4, ACR, AQP4, CXCL17, PTP4A3, TMEM26, ITGA10, MAGEA4, SPIRE2, PROZ, MSH4, KRTAP7-1, RASD2, DPF1, NPSR1, MFAP5, GRIP1, CDS1, GSX1, KRT79, GRIN3A, EDIL3, NNAT, MYO10, LBP, BEND2, TMEM144, WNK4, PCDH7, GFRA1, CPO, PLEKHH1, TYRP1, CHST1, SMARCB1, FBLN1, WFDC9, KRT77, FGF8, COLEC12, NAPB, WFDC6, IGFBP1, HGFAC, PXDNL, KCNS3, SH3TC2, GABRG3, CRTAC1, C3orf70, CARD14, FHOD3, PRPH, ANKRD30B, ATRNL1, OR5L2, FMOD, UGT3A2, MEOX2, IRF6, PAH, PEG3, KLF1, AQP5, DDI1, TUBAL3, GOT1L1, CRHBP, ATOH1, CRP, GPR21, ZNF776, GPR88, HCLS1, C5orf47, PPP4R4, SPRR2G, SUCNR1, ZDHHC15, ADAMDEC1, ABCD3, MASP1, TIMP4, CD46, VN1R1, MAGI2, PZP, ASPN, CCDC83, CCDC73, STOX2, IFT81, DCHS2, KCNA7, OR2T5, HHIP, NDST4, ENTPD3, TRPA1, RAB3C, PPEF1, ATP4B, STH, KRTAP12-2, C4orf17, ASCL3, PHF14, CLIP3, HOXC11, GRTP1, HIGD1B, OR6M1, SLC28A3, ACSM5, RHOD, AP3B2, CYP3A4, B3GNT7, PDE1C, TFAP2D, MYLK3, TMEM229B, MYF6, POPDC1, CDCP2, PHF12, SACK1A, ABCB4, MAGEB4, CACNG2, ASB9, AGR3, SCAI, ZNF750, OR10A4, SMYD1

Column: 12920_2023_1492_MOESM3_ESM.xlsx-ATLL_smoldering-darkseagreen
Caption: the ACs dataset were investigated. The modules with medianRank ≥ 8 and Zsummary < **2**  Supplementary Material 3
Genes (437): RBMXL2, NEUROD1, PRRX1, SERPINA11, KIAA0319, PSCA, LHX4, SIAH3, C6orf118, DOCK1, OR11H12, POTED, HOXA11, ADAM12, LDLRAD1, FAM47A, DZIP1L, ADAM18, LIMCH1, CLDN10, PLA2R1, FAM9A, COL12A1, TDO2, CYP4F12, CHSY3, C9orf57, RGS9BP, OR5AP2, STARD6, SAMD7, NOX4, CCBE1, SMC1B, ANO5, SCUBE2, ENPP6, SERTAD4, EPHB1, PURG, KIAA1549, OR8G1, SLC7A2, TMEM202, PCDH11Y, CRH, KLK11, LRRC7, TAAR1, LY6H, ANO4, KITLG, ARSB, SLC38A4, PCDHGB6, SCGB2A1, PDGFRA, TTLL2, PGLYRP4, GABBR2, DACT2, CARTPT, KEL, CSPG4, CDH16, SORCS1, STOML3, EPCAM, SOX11, NPPA, ZNF383, MMP3, PRDM9, OR1G1, CSRNP3, LRRTM4, CTCFL, DLL4, CRB1, EPHA6, SPATA19, CBLC, COL1A2, PCOLCE2, DSC2, CRYBB1, ZNF536, LPAR4, FAM114A1, MYL1, CDCP1, NPFFR2, C6orf58, NOS1AP, SAA4, PRRG1, FOXA1, NCAN, DBX2, LRRN1, NPTX2, UGT2B11, SLC26A4, MAPK4, NRSN1, DMP1, HS3ST3A1, MS4A3, PCDHAC1, DAO, ADORA1, CDH11, PCDHB6, PCDHB2, TRIM43, SLC5A4, PRODH2, COL14A1, VSIG10L, XPNPEP3, TEX11, GUCA1A, MRO, ANXA9, DCN, ELMOD1, CPXM2, SULT2A1, CSN2, CCDC85A, GALNT5, CPA1, LRRN4, B3GALT1, FABP4, PTGES, GPR26, FUT9, PLCZ1, TRIM64, GLRA1, ENOX1, INSL6, WNT8A, B4GALT6, PRAMEF1, FATE1, SOX5, GYPB, BEND6, ENAM, MAP1LC3C, GJB2, PITX2, RDH12, VAT1L, ANTXR1, TWIST2, SLCO2B1, KCNS2, TPH2, SLC46A2, KCNE4, EFCAB6, DGKI, SEMA6D, CNRIP1, KRT222, ANKRD34B, MYOG, MRGPRX2, SLIT2, GARIN2, PLA2G12B, CPA6, CPZ, LIFR, MYO3B, SOSTDC1, FAM47B, SSX7, GPR83, TSLP, PRAMEF8, LMO1, MGAT4C, ADH6, CACNB4, TUSC3, SGCG, ABCC11, PGC, SERPINA5, TNFRSF11B, KRT40, WDR31, GALNTL5, LYPD1, KCNH7, GRIK4, TMPRSS11F, EPYC, IL22RA1, FHDC1, UNC13C, GUCY1A2, SALL1, LYPD5, PDHA2, PDE11A, SHISA3, FSHB, COL17A1, PMP2, SCGB1D2, SLC23A1, PACSIN3, ACADL, HOXD11, MYOC, PLA2G2E, SIX4, CAMK2A, HS3ST5, GSG1L, CSRP3, VSIG10, ABCA13, MYH1, STATH, SLC17A1, CLVS1, DIRAS2, TRIML1, AVL9, TRIM48, DAZL, PCDHB10, APCDD1L, KRTAP4-4, PAQR5, ALDH1A2, ASB5, IFNW1, MMP2, MC4R, LEP, PRSS12, DPP10, NALCN, CHMP4C, FGF13, CCDC70, CDC20B, PKHD1, PLBD2, MANSC1, RAD9B, TLX3, VIP, MAS1, MYOZ2, GPR27, ADAMTS9, DDX4, CD1E, YIPF7, GSX2, ARL14, TRAM1L1, CA9, OR51Q1, CABP1, MID1, CIB4, NDN, ONECUT1, DCC, DUOX1, NAALAD2, GARIN6, EMCN, CEACAM6, OR11G2, KCNF1, MAGEA2B, OLFML2A, TRIML2, ASZ1, ZNF385B, ESM1, C1QC, UGT2B4, SLC30A10, ALX1, PRR16, UGT2A3, RHAG, IGSF11, SLC47A2, TEX28, CFTR, SLC2A2, CPS1, CAPN11, SCNN1G, SYP, GPR141, OR2A14, FBXO40, RHOXF2, SERPINB11, OLR1, ADAMTS8, CDH13, SLC6A9, ZFHX4, PCDHA11, TMC1, SEMA3E, CCDC80, FOXP2, ASB17, PDC, SLC2A4, FBXO27, ZPBP2, KRT34, MAGEB10, PAMR1, HTR2C, TUBB2B, DPPA2, CCNA1, MPP4, FLRT3, OLAH, CXCL13, TRPM4, SVOP, ZIM3, SCN7A, RHOJ, STAC, KCNV1, GNAT1, KRTAP9-8, PSG5, HSDL2, HOXD13, PDE6A, LYPD6, COL21A1, KCNJ4, DKK1, PPARGC1A, ZIC2, C6orf141, LHX5, ECT2L, IL17RD, XIRP2, COL11A1, MSTN, RASGRF1, TMPRSS11B, ELF5, ADRA1B, SH3BP4, ST7L, SYT12, DAPL1, ZNF229, PCDH10, RND3, PTPN3, PAK3, NMNAT2, SLC12A5, LRIT2, HTR3D, OLIG2, C1QTNF9, NTM, FAM9B, CCDC39, TNFSF15, TBX18, MAGEA1, SERPINA7, FOXR1, PIGR, RSPH10B, FAM9C, TTPA, ATXN3L, SPZ1, FGF12, PLCXD3, SOHLH1, MORN5, IL13RA2, DACH2, DEFB118, FRMPD4, GUCA1C, HMGCS2, PRPH2, MTTP, SPATA9, GAB1, HOXC12, DCTD, SPOCK3, FNDC5, KRTAP15-1, CGREF1, KRTAP12-1, KCNC1, TBX4, HES2, DEFB119, SOX30, MIA2, TIE1, LYPD6B, CCNO, SLC7A11, LMO3, CKMT1A, HAND2, GRIA2, RBP1, HUNK, PNCK, GAP43, CBLN1

Column: 12920_2023_1492_MOESM5_ESM.xlsx-U_genes_and_U_miRNAs-ATLL_acute
Caption: considered as specific non-preserved gene modules and Zsummary < 2 for miRNA modules. Figure **4**  Supplementary Material 5
Genes (14): COL22A1, VGLL2, CASR, CCL1, SLC22A8, FREM1, LGALS14, ARPC1A, LSAMP, LACRT, PKDREJ, HPS1, NISCH, COX7B2

Column: 12920_2023_1492_MOESM5_ESM.xlsx-U_genes_and_U_miRNAs-ATLL_chronic
Caption: considered as specific non-preserved gene modules and Zsummary < 2 for miRNA modules. Figure **4**  Supplementary Material 5
Genes (13): MBTPS2, SPIRE2, UBN2, KRT9, NMNAT1, PHF12, ZNF280B, JPH2, ZNF776, PRPH, FOXRED2, FN1, TMC3

Column: 12920_2023_1492_MOESM5_ESM.xlsx-U_genes_and_U_miRNAs-ATLL_smoldering
Caption: considered as specific non-preserved gene modules and Zsummary < 2 for miRNA modules. Figure **4**  Supplementary Material 5
Genes (24): NPPA, PDE6A, PNCK, LYPD6, MAGEA1, PSCA, IFNW1, CBLC, ADRA1B, OR2A14, C1QC, C6orf141, OLAH, DPPA2, CDCP1, KCNS2, PRDM9, SLC2A4, VAT1L, COL17A1, SERPINB11, NAALAD2, SCUBE2, COL14A1

Column: 12920_2023_1492_MOESM4_ESM.xlsx-DEGs_and_DEMs-DEGs_acute
Caption: < 0.05. Then, the unique DEGs for each subtype were identified (Supplementary data file **3**)  Supplementary Material 4
Genes (902): SLC34A2, GDE1, CCDC126, CWC15, RTP4, ADH7, DSC1, MPDZ, OR5T2, PRDM5, CTCFL, TIAL1, LAD1, RP1L1, SNRPB2, PHLDA1, LONP2, CRY1, RIOK2, ADAMTS12, ZKSCAN5, ANO5, UBE2E3, TBCD, PTPN3, HIGD1B, ZNF565, NGFR, RASEF, SLC25A18, CFP, CKMT1A, PIP5K1B, MAN1A1, TNFRSF10A, NUDT2, SARM1, TP63, GIMAP6, TMEM204, ZNF397, MAGEA11, COL22A1, TP53I11, CCDC149, VGLL2, GNRH1, F11R, NLRP11, MAPRE2, ISCA1, DPP4, RYR1, CSTF3, ZSCAN4, QSOX2, POTED, ZBTB20, RGL3, FBXO15, PLG, FNDC7, DGKI, IL1A, ELF1, SLC17A2, XAF1, WDR70, CALCR, ITGB3BP, CMTM3, SPANXA1, COX7B2, HSPB7, ZNF70, TBCEL, RAB7B, FBXO39, TMPRSS11A, SPATA16, STEAP1, TRIM42, NDUFA1, SMARCA5, TRAPPC10, ULBP2, AKR1C1, LRP1, PEX1, SACM1L, MAN1C1, ZNF256, MYO7A, GABRA5, TAP2, PTTG1IP, HAAO, SMC2, OVOL2, IFNK, NPR3, PDZRN4, WDR38, GPR19, NPAS2, NRP2, SLC17A8, MYH1, KRT25, GPN2, PRKRA, MRPS25, BEGAIN, GCNT3, LMBRD1, ITGAV, DCBLD2, VIP, COL8A1, SLC5A7, CYP11B2, ZNF207, NHLRC4, ATP6V1G1, PGRMC2, CRYGC, LGALS14, EIF3D, MATN2, ATG9B, CDC42EP3, COL21A1, DPM1, POLN, DNAJB6, SCUBE3, OR2L13, HOXA2, RIMKLA, CSF3, ZNF750, PCSK2, ARHGAP20, LGALS16, SKA1, FMOD, VWC2L, KRT82, EIF2AK2, LRRTM3, TBC1D21, FAM153A, SCN11A, OR10R2, RGN, IGF2BP3, DCHS1, REPIN1, PRRX2, ABCG8, SPATA6, TRIP13, TUBAL3, MMP10, NEK2, OR1F1, OR2A25, TRAM2, SCNN1G, GALNT6, HPS1, PAGE4, SEC11A, SAA1, RRP7A, SAFB2, CARD6, GGNBP2, ACVR2A, HBB, ZBTB16, ENPP4, SMARCE1, FAT1, SECISBP2, DLGAP1, GRID1, AKAP5, ASNSD1, TIMCC, STK32A, TIGD2, GALM, SLC8A1, TMCO5A, LRPPRC, APOD, KRTAP4-4, ZNHIT6, MAP4K1, EFNA5, UBLCP1, VPS37D, WDR41, DLGAP5, RDH5, ZIK1, IL23R, HFM1, SAGE1, FAM81B, PGK2, RRAS2, TMSB10, TRPA1, SAA4, MAGEA8, KCTD16, ATP2C2, PPM1D, GPR146, DACT2, GOLM1, PCDH18, KLF9, KLK15, SLCO6A1, MAP2, AZU1, AKAP12, CD177, ZNF76, SH3RF2, KATNAL2, GRIK2, PIK3R3, ENTREP1, LACRT, CDNF, DCAF11, GRM5, HAS2, MCM10, TRDN, ANXA5, APLNR, LHX2, ISCU, NISCH, GRIK4, CKAP2, FBXO8, MBL2, IRF5, GALC, CAMK2A, DLX2, LARP7, GJA1, PEX11A, ZNF717, TSHZ1, TAX1BP1, CALB1, ZNF683, GABRD, DBN1, SPATA18, RPL26L1, MRPL15, INSR, CYP4B1, MTNAP1, CISH, FNBP4, TRIB1, C11orf65, TPM3, OR7A10, TPH2, KIF7, TPD52L3, HBZ, AADAC, SLC8A2, MSC, IRX2, WDR77, NAP1L3, SH2D6, RNF167, PTPN4, GEMIN6, UAP1L1, ARPC3, MYT1L, HLA-DRB1, AP4S1, MCCD1, SLC36A2, AHRR, PTPRR, SF3A3, EMP1, PDE1C, KCNK16, HPD, SPTY2D1, TMPRSS13, CLXN, NIPSNAP3A, TMEM200B, PCSK5, RNF186, RBM7, MPHOSPH9, ZNF485, SSH3, ASB17, UACA, PLCH2, CHST2, MYLK3, GRN, CDC25C, SYT8, JAK2, MRPL33, SCN4A, CAPN5, GNG2, PSMA4, CHRDL2, EBI3, GSDMC, NT5C1A, ZSWIM2, SLC22A8, ULBP1, E2F6, BEND5, RTN4R, MORF4L2, SCGB2A1, ITPRIP, MEX3B, ANKS1B, CALCRL, CLGN, NOSTRIN, WNT8A, FCGBP, SS18L2, ARHGEF18, EDA2R, OR2B6, PIK3C2G, RRP15, MOAP1, SHISA2, OTUD6B, ANXA9, PLEKHA1, NARF, DMRT3, KBTBD12, PIP5K1C, STS, USH2A, CD48, HCCS, FARP1, PKDREJ, PAH, CYB5R5, AMHR2, SLC33A1, SERF2, PLCD3, TSPAN4, EPPK1, CDCA2, FBXO16, DNMT3L, KRTAP15-1, SQLE, DAZL, VCPIP1, PLEKHO2, C2orf76, SI, CABP1, PAOX, AK7, SLC30A6, FOXR1, LRP4, MNX1, PIGF, FSCB, CCDC66, LHCGR, SHC4, GNGT1, UCP1, ANAPC4, MELK, LSAMP, ERCC1, CRLS1, PPHLN1, YIPF1, GPR26, ARPC1A, EPM2A, SYPL1, ALLC, FUCA2, GRPEL2, RNF135, DLX5, NMNAT2, STAM, BUD31, PSG5, PTGFRN, YY1, TRPM3, KCTD7, UFC1, RAB3C, RP2, ACOT12, TMEM47, FGF6, ZNF287, FHL2, ANKRD34B, EFCAB3, ROS1, COPS4, TSPAN6, MC4R, MRPS22, ADAMTS3, SSBP1, FRMD5, AMELX, UBE2D3, ACTR5, FAM89A, TRPC7, CORIN, WWC2, CLCN5, ZNF250, MUC13, ECM1, HSP90AB1, MSH6, SIX1, IL5, CENPQ, MPPE1, FOXG1, ESYT3, ZNF181, MIDN, SLC24A1, DDX18, CASP3, ERAS, NFIL3, PRSS37, ZMPSTE24, KIAA1958, AMT, RND3, GJA10, ZNF18, HMOX1, RDH12, RNF146, IL17C, MAP3K5, SCN2B, NAT10, PI4K2A, KCNV1, ANKRD1, FAM174B, ABI3BP, C1orf159, AICDA, CCDC13, DCLRE1C, ELOVL1, HBD, TARBP1, PRSS1, TMEM232, PRKCQ, ARHGAP18, ADRM1, SPATA17, EXOSC7, TATDN1, C6orf52, TSPYL5, MAP3K6, FBXO22, ZACN, ARK2N, CTSO, TMPRSS12, C18orf32, CES2, DPP10, COMMD5, PPIH, ADAMTS18, BAG4, IL22RA2, PRKD1, SPATA4, MGAT2, EPCIP, BCOR, PRDM10, PROM1, GPR65, SORCS2, FAM81A, DPYS, FITM1, MRPS11, PDCD4, LUM, MAEL, MBLAC2, TAS2R8, TTLL2, GRIK1, PDE7A, LTBP3, METTL3, NFKBID, LRTM1, GJB2, ZNF232, AGTR1, GRIP2, LTAP1, GPR21, RCN2, RFC4, ACY3, HDGF, ARMCX1, PIM2, P2RY1, OR2J2, ANO3, GABRR1, CTBP2, TRIM39, RP1, TTYH2, RASGRF1, HOXD10, KCNJ4, IGF1, HUNK, RIGI, CDC23, LGI1, TAS2R4, GSTM2, UBFD1, MRGPRX2, WDR27, EPAS1, NALCN, UNKL, LEMD1, PLCE1, CEP55, SLC44A5, SSX1, TRIM56, DSCAML1, RBM24, SLC5A4, ZCCHC14, SLAMF8, THBS1, NNT, TCHP, SRPX, IGFBP5, TMEM135, ZFAND1, ZFPM2, PSMA1, ZSWIM3, CXCL13, IARS2, KLHL3, AGXT2, CSMD2, LTV1, CTTNBP2NL, KIF27, ACTL6A, FAM149A, DKK3, CD55, ANKRD33, OAT, KIAA0232, OXTR, LTF, NKX2-2, CLUL1, MAGEB6, OR10T2, MYH10, NUMA1, WNT8B, ZBTB4, RMND1, CENPI, SLC10A4, PRSS3, DTL, RECK, CKAP2L, CD151, LPIN2, CHN1, HOXA1, NFRKB, SYNJ2BP, HSPA9, AASDHPPT, LXN, GSTA4, PHEX, CXCR3, CLEC4G, TRPS1, HSPBAP1, CSPG4, ANXA10, LTB, ZNF304, CDC123, BRMS1, C10orf90, RPS4Y1, LIFR, SYTL3, GABARAPL1, SERPINA5, RBMXL2, GALNT13, SPAG6, PLD1, PDE11A, KRTAP9-3, AGGF1, FGF13, WBP4, EPHA3, COL4A5, DDX5, STAU1, SYN3, CDK6, YOD1, KIF24, ZNRF3, YWHAE, DYNLT1, TDP1, DNAH14, SLITRK5, NANOS3, TM4SF18, TECR, SSBP2, AFMID, CTDSP2, PSMC2, KRT27, FOXN4, CNGB3, KIAA1549, TRIM43, BRIX1, EPB41L1, CCL20, KRTAP17-1, CADM4, NTSR2, SYT6, NDUFS7, DIAPH3, KIF21A, DOCK1, ETV3L, PLCXD3, SH3GL2, COLEC10, PNN, VPREB1, LAMA3, DDX4, IRAK4, RPA1, KTI12, RPP40, HINT2, KERA, TMEM45B, BCL2, PHLPP1, SATB2, NEU2, SOCS2, RAB24, BRCA1, GAB2, ITIH2, MLNR, HCN3, TNFSF18, INSM2, CA13, CST9L, GPR6, COPS5, CHSY3, DSP, KIF20A, CCDC59, CKS2, MYH8, HMGB2, RAB27A, PLTP, SLC25A5, SLC8A3, EHD3, EHF, ENPP6, PYGO1, PRTFDC1, CHRNA9, ANGPTL5, TM2D1, TULP1, FGFRL1, NCBP1, RNF41, OR51B2, HMGCS1, PCNT, MAGEA10, GSTK1, LNX1, ANLN, FRG1, PRPF8, PRKG2, USO1, ROBO3, SNRNP27, MED12L, SLC16A5, TATDN2, SLC25A29, COL6A2, DAAM1, RWDD2A, C6orf118, CASR, TTF2, KCTD4, RBBP8, KRT72, ZNF239, SON, TIMM23, CRTAC1, CMC1, PWP1, GC, ARHGAP17, PLA2G3, SLC22A24, LIPG, MAPK10, ATL3, FAM107A, DPEP1, SVOP, MUC15, FARS2, FERMT2, CCL1, DGUOK, FASTKD5, N4BP2L1, FSHR, GRK4, RIOK3, GBP5, FREM1, COMMD3, DGKQ, CLIP4, HOXA11, TM2D2, LRRC7, DDIT3, VPS37A, SRGAP1, FGF10, RRM2, ZNF324, SPAG9, PHACTR4, SNRPA1, ING2, ZNF516, LRCH2, STARD8, UBE2QL1, ABHD8, ARFGAP3, TFDP3, MICB, PLAC1, NSA2, TFCP2L1, NRG1, ADAMTS4, ZNF74, PSMB1, CARD18, ITGB6, SHBG, TRPM1, GARIN5A, DSTYK, GALR1, PLCZ1, ODC1, PDE4D, DDR1, STAM2, SLC35B2, MSX2, CAMK1D, ARV1, AMD1, MED7, DSCC1, UGT2B4, SETD1B, OXGR1, ETV7, SLC7A8, MAPK6, IMP4, RBP2, LRRC4C, GABRR2, PAGE2, SLU7, FBP2, SLC17A9, KLK12, LIPH, SLC16A14, DNAJC28, YARS2, CCNG1, HECW1, ZNF83, GLIPR1L2, TNF, GDPD5, RNF11, TGM7, ALG9, CTTNBP2, PPP2R5B, SLITRK2, TOMM34, DRC4

Column: 12920_2023_1492_MOESM4_ESM.xlsx-DEGs_and_DEMs-DEGs_chronic
Caption: < 0.05. Then, the unique DEGs for each subtype were identified (Supplementary data file **3**)  Supplementary Material 4
Genes (459): RALGDS, LHPP, PDCL, ZBTB47, ARMC1, THSD4, ZZZ3, FLCN, RCVRN, GPR143, FLT4, GALNT11, CHRNE, KRTAP3-2, IKZF4, FAM171B, TWIST1, CCL22, TDRKH, LTBP1, SCT, BBS7, COX18, NENF, SRM, KCNB2, DPF2, IGHMBP2, P2RY10, THAP6, HIVEP3, GPR82, ZMYND15, SAMD9L, VPS53, SCYL1, KIFC2, CLSTN1, KLHDC10, CDC20, GUCA2B, SRI, NT5DC2, ZNF879, DNAJC17, VAC14, CNKSR1, KHNYN, ZNF814, RPAP2, SERPINA7, GOLGA8A, NPEPPS, UBN2, NHERF1, CENPL, KIF3C, CACNB3, RAB11B, LIMS1, TES, CDK5R1, EPHB6, ATXN2, PNPO, SHB, STK40, B4GALNT1, PFN2, VWA5A, ZFPL1, HSD17B8, CA8, SLC2A11, GJD3, GATA4, SPDYE1, NCAPG, OGFR, TTLL12, LEMD2, NEK6, GRK1, TMEM170A, ARHGEF7, SPRY2, CBX6, EPHA10, BOK, MADCAM1, OXCT2, AP4M1, SNRPD3, CLDN9, FOLR2, DNPEP, FGF12, MOSPD3, DYNC1I2, EI24, TSC2, USP27X, TRIM38, XKR3, PREPL, SYNJ2, GALE, TGFB1, RALBP1, SBK1, CCL21, ZNF189, PIK3R5, ZC3H3, ARFIP1, CT45A1, DACH2, C20orf96, HEBP2, ATP7A, MEFV, SDR42E1, EIF2B1, ADAMTSL4, IRF3, FADS3, SELL, SEMA5A, TOX2, ZNF33B, SLC4A11, UBE2O, VMO1, GSTM3, MPZ, POLM, PLXNB1, SNAP25, SFMBT2, ZNF362, NFIC, CDKN1C, ZDHHC14, RABEPK, TCF23, AGPAT4, FAM114A2, NAPEPLD, NPTX2, SP4, PAX2, PRPH, RAVER1, LMAN2L, PRG2, EXOC7, HTR2B, ARRDC2, ERGIC1, CPXCR1, D2HGDH, GLUD1, MS4A12, TNPO2, PARS2, UBQLNL, LEPROTL1, OR1A2, ACIN1, MXI1, USP1, ZSCAN5A, COL7A1, PTGIR, NCOR2, DYRK3, KRT9, ERLIN1, IFT140, GUCA1B, QSOX1, ZNF280B, NDST3, SERPINH1, ADCY10, DHTKD1, ZNF224, TSSK3, NIPA1, FKBP11, ZNF776, BDKRB2, HKDC1, STAT6, OAZ1, EPB41L5, PLBD2, MAOB, MAP2K5, CA5B, AFP, JRKL, ZNF614, DNAI1, SLC22A1, GAA, CBR3, TRIM27, TMEM203, KRTAP12-1, EAF2, RTTN, TMEM116, SPMIP3, ZNF530, LSM11, SPIRE2, DET1, LEFTY1, SYVN1, KCNK4, MNT, GOLGB1, ADISSP, GPR18, C2CD2, ALKBH4, ABL1, FRZB, CIMIP1, GPATCH1, DENND2D, COBL, IRX3, FOXRED2, ANK1, RTP1, ZNF511, ZXDC, MGRN1, ROM1, SCAMP2, NF1, FBLN5, MRPL24, MAPKAP1, TMEM158, MTG1, ENDOD1, MED17, PHC2, OPTC, TNFAIP1, FN1, CAMK2B, KRT6C, ITGA4, SPATA2L, PEPD, RAPSN, RNH1, GALNT12, CLP1, MYADM, MMAB, POR, CTDP1, CHMP4C, PHOSPHO1, INPP5J, HES4, VPS26A, NUCB2, TICAM1, ERG, RORC, CENPA, NLRP2, AP3D1, HES5, PLCL1, MAPK14, KCND1, ZCCHC8, APOB, DUSP7, STUB1, RPL7L1, NMNAT1, MTA1, PCP4, DPP7, PSD3, GSTA3, SYT7, COX7A1, CD96, TMEM8B, SH3BGR, KLC1, EXPH5, SNX19, SMAGP, SGMS2, ADRA2C, SAAL1, ZNF276, PUS10, MAX, KLHL34, TSPO, EPHB4, MAZ, TRIM40, CD84, TCF25, HORMAD1, ZEB2, IQSEC3, C1orf105, ODAM, TBC1D5, ALPK1, SLC23A3, AGFG1, CAV1, ASXL2, BCHE, ATF6, DTX1, KRCC1, IL25, ERBB2, GUCA2A, MADD, RNF168, DNAJC12, MYO1D, MID1IP1, ZNF608, ANKRA2, ENPP2, APPBP2, ATP2A3, TOPBP1, TAF1C, THADA, SAT1, UBR3, RBM15B, FAM124B, PHF12, AVPR2, NUDT15, SAT2, TMEM18, NME3, GNPTG, SCAMP5, PBXIP1, HAO1, PPP1R13B, FGF11, OR12D2, STK35, TTC19, UPF1, SLC12A4, DRC2, ZNF318, NUP88, HAPLN4, CHRNA3, MIPEP, GLRA1, REG4, NDUFS8, FICD, SLCO1B1, BFAR, XYLT2, NUDCD1, CUX1, TRIM3, PIP4K2B, PKIG, FANCG, TOP6BL, CLCN2, HEYL, DPY19L4, NCKAP1, RUFY1, UCK1, NIPAL3, DNAH6, LRCH3, PRRG2, TMC3, NR1H4, GPI, CHCHD6, MBTPS2, CLEC4F, ZNF576, SMURF2, ALPI, DSC3, HSD17B13, AMOTL2, AGPAT1, PTPN9, PRR3, GDF10, RALGPS2, FKBP8, TMEM127, SND1, JPH2, MAPK15, SPINT2, CAMKK2, DAZAP1, PCGF1, ZFP36L2, CLSPN, SH3TC1, RAB4B, TJP1, ZNF646, ARMCX6, ZNF775, LSS, NKD1, PLIN1, HSD3B7, PAPSS1, WDR87, ADAM17, ANO8, HSD11B1L, YIPF7, TGOLN2, SF3A1, SLC44A3, MYL2, SPSB3, RCAN1, CD40LG, PACS1, HPCAL4, BEX2, PPP3R2, ST3GAL2, EXOSC2, CPN2, CLN5, C6orf15, DTX3L

Column: 12920_2023_1492_MOESM4_ESM.xlsx-DEGs_and_DEMs-DEGs_smoldering
Caption: < 0.05. Then, the unique DEGs for each subtype were identified (Supplementary data file **3**)  Supplementary Material 4
Genes (610): GP2, SDC2, HLF, RAP1GAP2, MED24, TBCC, SLC2A4, SLC12A2, BMP1, HLA-E, TMEM225, KCNN4, THUMPD2, AVPR1B, YWHAZ, NAPB, UBE2D4, APLP2, DDX42, UBA1, CLTA, WSCD1, CLNS1A, ATIC, DCTPP1, WDR19, JUN, RSU1, NDST4, DOCK8, TFB1M, TMPRSS4, CYB5R4, CPE, FAM20C, STAU2, ZNF821, AKAP10, SLC35D2, RALY, SLC6A15, AP2B1, TLR3, KNDC1, CXCL1, STK24, RGS10, POLR2F, KIR3DL3, RNPS1, HSPA1L, VDAC1, AP2S1, SCGB1D1, TCEAL4, PKP3, SLC5A6, ZNF410, AHI1, ZMAT5, TCEAL2, HIP1R, CTRB1, CFDP1, CTRC, VAMP7, PARP16, DCAF4, ARRDC5, CYP2C19, KIF1B, PHTF1, MPST, KCNA6, LAMP3, DHRS7B, NR1H3, HDAC9, FKBP15, ERGIC3, PDGFA, LIN54, WFDC9, GLT1D1, NTSR1, B3GNT5, CCL3L3, ZNF331, CYB5D1, DDX23, P2RY2, ITSN1, C12orf75, SLC45A1, TRIM2, CLDN2, LGALS8, ARID5B, PTK7, DNM2, CD1B, PIGH, ARHGAP29, NEDD4L, GIT2, CPNE2, TLR2, ERP27, VRK2, GAS1, NHLRC2, TBX3, USP16, VKORC1L1, TXNDC11, MRS2, AP1G2, GRIN2B, PHKG2, SDSL, CLIP3, PSCA, TFPT, ZBTB32, MPRIP, POU2F2, OPA1, CEP68, SLC4A7, DHX9, UNC5B, CPXM1, THOC3, VPS35, CPNE5, GPD1L, DVL3, PDE6A, HSD3B1, HOXC6, SULF1, GPRASP2, KLF10, TRPT1, COL9A3, POLR3C, OPLAH, PPP3CB, HEATR1, PARD3B, B3GALT4, ARPC5, KRT12, MSL3, FILIP1L, PODNL1, BCAT2, TNFSF8, ISOC2, UBE2Z, FEM1C, FRS3, PLXNA2, PRDM11, PDRG1, C11orf24, TMEM181, YIPF3, FGF23, ZNF90, PNPLA4, FYTTD1, ABCC10, WRN, TIGD6, PPP1R10, DAXX, S1PR1, KCTD18, DTX3, C6orf141, TCERG1, METTL4, PLAGL2, CD163L1, KMO, PKP1, FGFBP3, ZNF30, PDE6B, ABCG1, EIF4ENIF1, CCDC74B, DNAJA4, LRIG1, LZTS1, PRDX4, SENP2, NAT9, TP53BP2, TRAF3IP2, CBR4, CETN3, CD70, TUBG2, UBTD2, INTS9, LILRB5, EFNA4, LETMD1, PAXIP1, PRPSAP1, S100A16, LACTB2, MCM7, ABLIM1, FOXD2, TDRD3, SMPD1, CREB3L2, EPM2AIP1, IFRD2, ZNF571, AKAP11, EML4, CCT6B, TM4SF19, FAF1, CELSR3, CYP2A7, GPRC6A, C1orf226, DEPDC5, PSMC4, HOXB9, FOXJ3, CCDC17, SPMAP1, PGM5, COASY, ZNF133, SPG11, SLC4A2, CDCP1, TSPAN16, OLAH, TMEM87A, HLA-B, OR5I1, CCKAR, NUS1, DBH, MCAT, NUB1, TXLNA, PROCR, DCX, TNC, UBE4A, CIC, OR2A14, ZNF518A, KPNA6, SAR1A, PRRC1, TPCN2, OGDH, EXOC4, SPNS1, BTF3L4, KBTBD3, ACACB, ZNF10, GJA9, SPATS1, HNRNPA0, SHROOM3, NXF1, GRTP1, NUP50, CCDC25, PNO1, PAFAH1B1, UGT2B7, SYT13, VEGFA, ZDHHC23, SCD5, ATP4B, ADPGK, WDR25, GPKOW, ALMS1, ZCCHC17, TGDS, AUP1, TCIRG1, ATP8B3, MARCO, PGAM5, ARB2A, SECTM1, CBLC, NSUN4, AQR, MRPS6, KRTAP9-4, RASA2, RNF180, PARP12, LCP1, NDUFAF1, ERMP1, METRNL, DNA2, SERPINB11, ZMYM2, AAMP, HYCC2, TNFAIP2, ZNF3, C6orf47, KSR1, JDP2, ZNF219, ABHD12, CLDN16, CDH23, PRKDC, C1orf94, IL33R, LRP2BP, ACCS, PMM2, LBH, ADARB2, BCL3, TAGLN2, CCDC3, TNP1, UTP18, GOLT1A, FIGN, SAP30, HNRNPH3, CAPG, TOP3A, TTC7B, PNKP, HOXD4, HPS3, ANKZF1, ADA, SMC3, H6PD, ZNF283, MPP2, WDR74, COPB2, CNDP1, KLHL20, KIFC1, GCDH, PRAMEF10, CYSLTR2, AGR3, MITF, DEDD2, CDK4, SCN8A, FOSL2, CCT7, DHX37, NCR1, MAPK8, EBF2, PURA, MYCBPAP, KCNK10, WFDC5, NPBWR2, NEIL1, ILF3, UPF3B, C1orf216, PEF1, MEP1A, THYN1, BST2, B4GALT3, ZNF629, ULBP3, DHRS3, ARHGAP15, PRKD2, CBLN3, CCDC121, POLR3B, GLYCTK, DDI1, ARHGEF17, CDK5RAP2, CDC5L, NUP210, IP6K3, PRKCSH, ITGB1, ZNF300, EHHADH, BBS12, CSNK1G1, KIAA1755, PRDM9, SLC6A7, PSMG3, SAMSN1, SELPLG, CSTB, TSSK6, KIAA1614, CCDC68, SLC36A4, SERPINB8, CNTNAP4, SSR1, FBXO28, SUPV3L1, ADAM2, PRCC, STAR, SSNA1, AADACL2, PARP15, HCLS1, PDCD6IP, FBXL14, AK5, RNF213, LELP1, EIF5B, MPDU1, GJC2, SCUBE2, WNT10A, STK38L, PRPSAP2, USP44, DDIT4, RRM1, COL14A1, GPR132, TMEM176B, SCN9A, PHOX2B, TRIM45, NLRP3, REL, PTBP2, DGCR2, NRBP1, ISL1, VPS8, STAP2, CDC40, TAAR9, PAICS, FADD, RELA, DNAJB2, ADRA1B, NXT1, KHDRBS2, NACAD, ZNF117, ZNF704, SPN, IDI1, NRG3, PHLDB2, PPEF1, ARC, TAP1, PHF1, RETSAT, FBXW4, COL17A1, ZDHHC5, ILKAP, ART1, TGFBR1, KCNS2, CIITA, SPATS2L, ASB2, PIGT, KCTD10, DPPA2, NDUFV2, C19orf12, FRMD4A, LGALS2, LIPA, BANF2, HBEGF, ZNF443, SCAP, SLC6A20, RPRML, HNRNPR, MRPL3, EIF3B, PNCK, BIVM, HEPACAM, GIMAP1, HEY2, TCEAL1, PCDH9, FIGNL1, MAGEA1, IDH2, LIG3, NHERF4, LMO4, LYPD6, FBLN2, KLHL2, LAPTM5, AGTR2, NAALAD2, LMTK1, FUT4, CDCA7L, OTP, C1QC, CACNG5, SYNPO2L, TMLHE, OR7D4, TNFRSF12A, HTN3, ATP6V0B, KRT83, PYROXD2, BAZ1A, SUSD5, RBM12, CCDC106, CABLES1, ACOT9, NCBP2, TM2D3, GALT, MEGF9, IFNW1, POMC, LRRC41, CGA, CATSPER4, CDCA8, CWF19L2, NMI, TCEAL8, SHQ1, PRDX5, AKAP8L, USP11, TMEM163, MYH6, NUBP2, OMD, ITGB1BP1, TECPR1, GRK6, OSM, SCAMP4, GLIPR1L1, PPP1R9A, TMCO4, FMNL1, KEAP1, AIPL1, CDKN2C, VEGFC, CHCT1, LAMA5, ATL2, NPPA, FAM50B, KDM5D, ARHGAP9, TNNI2, CHEK2, GTSF1L, CTPS2, VAT1L, HEATR6, KCTD14, APOBEC3C, CLCN4, TTF1, CYP4F11, ZFP2, SPRED2, ASXL1, RAB18, TMEM97, STARD13, IL33, FBXW8
